Paper: PMC9536837 (part 4 of 6)
Source: Rummagene, which extracts columns of genes from supplementary tables. Genes are given as human symbols even where the study used another organism, and not in the table's order.

Column: elife-74263-supp7.xlsx-Accessibility_gain-Gene_Name
Genes (1927): EXOC1, EML6, GAS1, AKAP14, FGF3, TSHZ2, SLC29A3, TBC1D21, SLC26A7, ZBTB18, PXK, MSS51, NUDT12, PNLIPRP1, EPHB3, UQCR10, KIF4B, RNASET2, TRIO, ANXA10, TSPAN8, CEP57, PHACTR3, TMEM181, LHX4, RASGEF1B, LRIG3, PPP1R12B, SMIM31, UNC5D, ACVR1, CDH2, IMMP2L, XRN2, PIK3R5, TMEM144, EFCAB11, TGFBRAP1, CNOT2, ESRRB, MTSS1, ZNHIT1, ALPK3, USP25, RALA, RALY, CDYL, MFAP3, VPS37B, TLE4, FAM47B, HHIP, DPYSL2, PRKAG2, EGF, SLC24A2, TCF20, CALHM2, PHACTR1, RAD23B, APOB, EGR3, LAYN, MCHR2, BMPER, CPM, MGARP, VWDE, ATP11C, OAT, MON1B, GSG1, SLF1, KCNH2, C5orf63, FOXA1, FREM3, LUZP2, TMEM200C, ANP32D, FOXI3, RGMA, PKN2, MCCC1, PRDX4, ADAR, MYT1L, DACH1, HHAT, PHLDA1, CCDC34, IFNAR2, PPP2R2A, PTGR3, CNKSR2, TGFB3, TNIP2, SLFN11, TLK1, ZDBF2, FA2H, TMEM106B, PCDH19, CHAT, TLE1, CNMD, PTPN21, RALYL, GATB, SCAND1, IZUMO3, PIP4K2A, DLD, LARGE1, C18orf54, GPR37, ARX, IGFBP3, NEK10, TLE3, THSD7A, FANCC, EMD, LARS2, SYNDIG1, PPP1R3C, ERLN, CDS2, EMID1, RBM24, CACNA1E, CELSR1, CDH11, SH3RF1, FBN1, PPM1B, PHIP, IMPG2, CCDC57, ABHD10, ALCAM, SLC39A10, HTR7, KLHL4, MAPKAPK2, RASL10B, ACTBL2, ROR2, TIMM44, SLITRK1, PGCKA1, CSF1R, NUP214, ZNF385B, DEGS1, RUVBL1, KRR1, SEM1, AKAP8L, NOBOX, LRRC4C, TBC1D9, PIM1, ZNF462, TRPM6, LYZL1, ETV1, CLIC5, ARHGAP15, ADGRG2, FAHD1, HK3, LONRF3, FEM1B, CTDP1, OAZ2, CDK14, OR51M1, IL22RA2, EBF1, ABTB2, FAR2, DESI2, C1orf21, HIP1R, RFPL4B, NRF1, TFAP2C, ARHGEF38, RPS6KC1, PNLIPRP3, BCL9, MKI67, KAT6B, RASSF10, FAM174B, SLC35D3, MOSPD2, COLEC10, KATNIP, RPL22L1, EPHA6, ARHGEF26, DDAH1, FOXP2, DAPK1, EFR3B, NXPH1, PTHLH, FIGNL2, PBX3, NID2, CSN2, CCDC149, LHX8, LMX1A, OCLN, NPHS2, CABLES1, GRIN2B, CHST9, MC4R, SNAI2, PDZD2, TMC5, SPIN4, FASLG, SCNN1B, RDH10, PLCG2, OSBPL6, TCP11, BDH1, PTN, SCARA5, FAM124A, CD247, FAT3, MFHAS1, NMS, PDZRN3, GLRA1, JAKMIP3, PTPRD, CYP2B6, RAB15, GSN, C1QL2, SMIM3, BMPR1B, PANX1, TMEM220, SLC28A3, POT1, ARHGAP23, P2RY12, GNAL, UPRT, SEMA3A, PLCXD3, GC, KCTD3, EPHA1, SLC22A6, LSAMP, PTPN13, UGT2B10, CLEC2L, XKR7, SGCG, RRP15, ZNF687, RAB11FIP3, NRK, KLHDC1, TAGLN3, TRANK1, KIAA0513, NELL2, RGMB, CRACR2A, BLCAP, RBM33, SLC38A11, DENND1B, ADNP, SLCO4C1, TACC2, PTPRK, PRUNE2, RUNX2, MPZL1, NRIP1, ARHGAP12, GPR139, TMPRSS11E, TBC1D8B, GPR21, RS1, PPP1R3A, TP53INP2, OSR1, CFAP298, GNE, GOT2, CXXC4, PCDH17, MOCOS, CDK5RAP2, RIN2, PPP1R2C, CD8A, BMP3, PDSS2, PWP1, OCA2, IL1R1, CNTNAP2, PKHD1, TBL1X, DCC, CA6, INIP, SPTLC1, PALM2AKAP2, TGM3, RNF152, NSG2, PAK4, PAWR, CACNA1S, BICDL1, GPR19, NRAP, C3orf52, OSBPL3, GATAD2B, FOXK1, GRHL2, SLC19A3, TFDP2, TRABD2B, CTNND2, BAIAP2L2, KCNH5, PPBP, EPHA4, MMD, CTHRC1, CLIC3, SLX4IP, ERVFRD-1, CSMD1, LHFPL1, SASH1, PCLO, TNFRSF11B, GADD45A, UCN, RHPN2, FXYD4, PRKD1, TMEM263, ARG1, HSPB3, RIN3, WNT7A, PRKCD, LHFPL7, GLI3, CYP1B1, OTOL1, ST6GAL1, NFATC1, POFUT3, FRMD4A, SMYD2, TTC9B, OPCML, CD8B2, RPL38, COA7, YTHDC2, MYRFL, NPBWR1, PRODH2, PUM1, IQCJ, MEIS2, KDR, ADCYAP1, TTC1, PAX8, ENGASE, PACSIN1, TESPA1, CCNY, UBE2G2, SLC39A11, HPCAL4, FAR1, WWOX, DIO2, SLC2A9, NTPCR, NEGR1, S1PR2, SHANK2, SEMA6A, ZCCHC7, MTHFD2L, ABCA4, MLN, NSMCE3, MSR1, C2orf92, BEND2, APOBEC4, CDH20, RGS10, PLEKHG1, HAUS3, THSD4, TMCC1, PRRC2C, C16orf82, MEF2B, ARPC5L, GRB2, LPCAT2, STK32B, GSAP, HINT1, NTRK2, AKNA, MED15, TMPRSS15, NPSR1, VWC2L, GDF3, ZNF423, RSU1, ARB2A, APP, UGT1A6, KIAA1210, AIG1, AMOT, IL16, ECE1, SP3, PKIB, SCAND3, ATP9B, TMEM114, PDE4D, TAFA2, FBH1, C8B, ACVR2A, HNRNPDL, GARIN1B, PPP1R14D, HAUS1, SH3BP5, ATRNL1, FLNB, MYO16, NPTXR, SLC34A2, WDR27, OLFM2, ACVR1C, ESYT2, LINGO2, ITIH5, PMFBP1, CFAP95, BICD1, RBM6, PREP, ZWINT, MAP7, SERP2, LRBA, PIWIL1, BMPR1A, GJA1, DPP10, EEF2KMT, DPYS, GNPDA2, C4orf33, TIAM2, TEX13C, CDC6, TAMM41, TM4SF20, NEIL3, SGCD, SH3KBP1, OLIG1, PRKCE, ALDH3B2, UBE2E1, IFNA2, PHEX, REV1, UNC80, TMEM236, ACSL3, EPB42, MYO18B, DEFB112, HPS4, DLG1, SLC44A1, CA4, TPH2, C1orf87, IDS, DST, FSTL5, CRYL1, LRATD1, G2E3, SESN3, PARD3B, PKD1L1, GPR135, PTPRS, TMPRSS2, BFSP2, SREK1IP1, UGGT2, SLIT2, DLK1, PDK1, GPM6A, TMEM252, SPDL1, SORCS1, C1QTNF3, RNF133, WDR64, UQCC1, LRRC18, KLHL1, CDH18, ATP5F1E, PDE11A, CPQ, ARHGEF18, FAM171B, SMIM12, MAGED1, CELA3A, PHF2, SNX16, NMNAT3, TMEM273, SLC25A12, PHAF1, SEMA3E, ADAMTSL3, DPPA5, SNX24, GPC6, CTSD, PPP2R3B, GPATCH2L, NDST4, CUZD1, KIF2A, ZNF862, CLINT1, ADARB2, HSPB1, BCL2L14, LRGUK, RESF1, ALPL, UQCRFS1, EEF2K, B4GALNT2, COL21A1, COL13A1, NTNG1, MED30, DYNAP, EIF4EBP1, FAT1, GUCY1A2, ATP13A2, KDM4B, GCFC2, ZNF536, GORAB, CCNF, CHRNA7, APBA2, MYL9, CLSTN1, GJD4, SDC2, DUT, HTR1A, SDK2, SLC6A20, LDLRAD2, SESTD1, BTG2, FAM50B, IL15RA, ELAVL4, FBXO48, ANGPT1, HAPLN1, CSF3R, BMP2K, CD1D, SIM1, RAP1GAP, PIK3AP1, NOS1, C1orf105, FGF20, ARHGAP6, RND3, RAB35, INPP5F, OR6A2, ADAMTS12, ISL2, CFAP418, MYH11, ZNF277, AUTS2, SYNPR, GRIP1, ARPP21, ADAMTS18, TATDN2, ZSCAN20, PCM1, USP7, MARCHF1, DACT1, PSG3, NPTN, SCRG1, MSRA, SOX5, BATF3, CHRM5, BCL2, MAP2K5, TANGO6, PSAT1, FAM107B, NMNAT2, SAMD5, WEE1, ESRRG, DNPEP, ADRB2, SYK, ZFAND3, KLRK1, SETBP1, KCTD15, CPEB4, HNRNPM, KCNK3, CRYBA2, CSMD3, PKM, USP54, SERTM1, SMARCA2, ZNF407, MAPRE2, SGMS1, RFX8, PTGFRN, MDGA2, ALS2CL, LGI2, UNC93A, RPLP1, ANO4, MYBPC1, DNAH5, SVIL, NPAS3, OR6X1, MED13L, LRMDA, ASPHD2, PEX14, NKD1, PAK3, POU4F2, NALCN, PPIC, PILRA, CHEK2, UXS1, MARCHF11, SLC36A1, PPL, SEPHS1, GAST, CFAP20DC, TBC1D23, ID1, ACOT6, TSKU, MGAT4C, MBL2, LAMB1, NRIP3, TRAPPC13, MYO18A, DHFR, L1TD1, POMC, NCKAP5, FAM180A, SCN8A, KATNBL1, IMPG1, PAPSS1, CAPN2, TMEM154, MAP1B, LYRM2, ARHGAP21, CLVS1, PSEN1, TSLIG1, TBC1D14, TET2, XPNPEP1, SLC30A5, MAD1L1, TBC1D2B, GRIN2A, ADAM28, RPH3A, SLC1A7, DEFA5, GREM2, PLXNC1, CMC1, SCIMP, P3H2, TMEM131L, TMEM132B, HYDIN, DLX6, CA10, MDFIC, GYG2, SYCE1L, GRID1, KCNA4, KCNAB1, PRR5L, MAF, COBL, CFAP47, CNTN5, MOXD1, EVX2, CHSY1, GRIK2, OR4D1, ZHX2, ACKR4, ATP10B, LPAR6, RARB, KHDRBS2, PDZD4, GRM1, TMEM171, TRIM71, PRAG1, SPECC1, FDFT1, NPIPA7, DNAJC5B, INTU, RRAGD, RAP1GAP2, RTL5, DUSP10, PLEKHA5, ANXA3, AAGAB, FHIT, GPR34, GRIK5, ACOT13, LGSN, ADCY8, DCLK1, COL4A1, RRM2B, MYEOV, ADAMTS16, PNMA8A, NRP2, OLIG3, USP28, PHYH, LCORL, ITGA6, ANKRD66, CHIT1, ZMYND11, WDR72, EPHA5, PLP1, RFX4, SERBP1, SOX6, STON1-GTF2A1L, CYB5A, EXOC7, CD36, PHLPP1, DOCK10, MORN4, KLHL29, ADAM29, NRXN1, MAP3K4, PROK2, NRIP2, SECISBP2L, SEMA3C, TMEM72, KLF5, CCDC81, RCVRN, NOX5, CACNB4, USH2A, CACHD1, ZFC3H1, PARD3, ZBTB8B, SV2C, FOXO1, NCOA5, SMAD2, CDKAL1, RYR3, VWC2, EIPR1, PAFAH2, PHF21A, ADAM23, SMNDC1, EFNA5, CXCL17, GPR55, TTC39B, KLF13, PIK3CG, NKX6-2, ARHGAP24, SHH, NPFFR2, MYOM2, EDN1, TTPA, BDNF, CCNG1, PDIA5, CYLC2, EDIL3, DOCK5, GUCY2F, ALK, CEP68, THADA, RREB1, NTM, VCX3A, FAM133A, MAGEB16, FOXN3, VSTM2L, HUNK, PPP2R1B, SLC17A6, CEP162, JARID2, ARL14EP, NDUFAF6, MYLK3, RIPOR3, HTR4, RPA4, ETNK2, SLC46A1, AGK, PSMD4, ERMP1, VRK2, CLXN, MITF, SIX2, COLEC11, ATP1B1, UBE3A, PBX1, CPSF6, FNDC3B, TMEM170B, CEP112, LCOR, NKAIN3, CBLN2, MID1, GLYR1, PPEF2, TMC1, RMP64, NRCAM, HTR2A, GRIA4, PALLD, KRTAP5-1, CHST15, EOMES, LIX1, GADL1, CELF2, HADH, MICAL2, DCD, SLC22A2, TLL2, FERD3L, P2RY1, CNTN6, TMC7, SYNJ2, ZMAT4, DLG2, TMPRSS11A, DYRK1A, SLC6A17, SMIM23, UBIAD1, SFSWAP, NIPA2, FAM135B, COMMD7, EZH1, PRDM14, TMEM158, MDFI, GLCCI1, FBXL7, FSCB, DIPK2A, PACRG, CASZ1, COL15A1, KLHL14, TUG1, STX18, CLEC5A, HPD, ADAMTS9, SHISA2, ARID1B, SPTBN4, SLC9A8, NANOS1, ABCC1, OSTF1, MAN2A1, CPXCR1, AGPAT3, TRIP10, LTBP1, CCN3, CD2AP, RAD51B, ARAP2, C9orf85, COL28A1, PSMB1, STEAP3, CEBPG, PPP1R3E, UGP2, KANSL1L, VPREB1, CACNA2D3, SLC8A3, HCN1, PRF1, JAK1, BORCS5, INSM1, TCF7L2, GPRC5C, SORD, ACACA, LAP3, LSR, CFAP77, ITPR3, FKBP4, COL18A1, PDP1, CDH8, MFSD2A, CNGA3, NOSTRIN, TOX, MDFIC2, ZNF521, SYNDIG1L, SOD3, SERTM2, MAST4, TSPAN12, TMEM200A, ANKRD34C, DPF3, COMMD9, GSX1, AGPAT4, SHISA6, BANK1, MLC1, DENND1A, ZNF717, CYB561D2, SCN1A, TPPP3, ZNF648, SNRPB, RTL3, CSNK1G3, AKAP9, STK31, MZT1, GLI2, ALPK1, ARL6, CABYR, ARHGEF4, RIMS2, PELO, TNN, BNIP2, PCCA, CADM2, POGLUT2, HMCN2, AKT1, HOXB1, GPC4, RASSF9, CHAC2, RPS29, NMUR2, NFKB2, STRIT1, POLI, CFAP69, CMTM8, CCDC184, PURG, MCM8, ATP5PO, ERCC4, THSD7B, TNRC6B, AKR1C1, HDIP1, SLC4A7, ADA2, CKS2, NID1, KRT13, FHDC1, ZBBX, ANK3, BRINP1, PREX1, STARD9, PLA2G4C, SPANXN1, MVB12B, KALRN, PRRG1, ENOSF1, KITLG, DYNC2LI1, MAP1LC3A, MAB21L2, SNX9, ABCG1, ENTREP1, PTPRM, FCHSD2, KCNK5, TECRL, FGD5, COL23A1, FLT1, RHBDL2, CENPT, GRAMD2B, ABHD12, ANKRD34B, CCSER2, ATXN7L1, FGF13, NEDD1, GNA14, ANKRD55, C8orf88, PLD5, GINS1, KIRREL1, ARHGAP20, PF4, LHCGR, AADAT, SMIM30, DSTYK, FOLH1, MTERF4, KLHDC7A, MSANTD4, TC2N, GPR31, MRTFA, JAML, CDC42BPA, HAS2, PRR20B, IL18R1, FOXD1, HS6ST2, DAAM1, CPS1, TENM4, OR13G1, FRMD3, GLIPR2, SHROOM2, XPA, FAM168B, MMP16, FGFR2, CCDC88C, NIBAN2, DRC11, SKIC8, SERPINB6, RAMP1, PDE3A, IRX1, FILIP1L, NDRG1, NAV2, FAM9A, C1QTNF7, DMXL1, TRPM3, CRIM1, MORC3, LMAN1, PRKX, TTC34, MYO3B, IGFBP2, FBXO11, F11, RAB30, ESR1, ALDH8A1, CDH4, BARX2, RAPH1, RTN4IP1, ARGFX, PTPRT, APOO, ISL1, TMPRSS5, AKAP1, ASNS, CACNG3, OTOS, CILP2, ASAP2, SOCS2, NMBR, MT4, UTP23, ADPGK, NCOA3, SALL1, PTBP2, PDHA2, KCTD18, OGFRL1, CCBE1, ETV6, ARPC1B, MTNR1B, HDAC9, KCNE4, KPNA1, DAP, PPP1R16B, MTX2, CLNK, CCZ1B, ACER2, EHBP1, ATG4C, EBF2, TGFBR2, ZFPM2, SLC30A10, GRK7, SFMBT2, HAPSTR1, C1orf94, TIPE3, MACF1, NRG1, GFOD1, TMX3, ACO2, TRIM45, EPDR1, HNF1B, DNAH9, EYA1, OGDH, PLPP5, MTURN, GOLGA6L2, TPP2, ANKRD33, ALKAL1, RELN, PIK3R3, SLC40A1, GRIP2, CCDC39, CHRNA1, GSTO2, CCM2L, GZMH, FTH1, SPATA13, DGKB, CDC14C, ASIC2, CBLN1, RORA, MREG, NKAIN2, EPB41L5, MYO5C, BTRC, SSTR4, ARHGEF28, POU4F3, DNMT3B, PODXL, IL1RAPL1, FABP6, GRTP1, ITGA4, MGAT5, PPARGC1A, SHISA3, TAS2R7, SLC13A2, SLC7A8, ANGPTL2, CD200, CLEC3A, BDKRB2, FRMD6, ZBTB16, MYH2, RNLS, TMEM47, DCN, SLC8A1, SOCS1, SLC38A1, DHX32, FLRT2, IQGAP2, PHTF1, ACP3, GPR26, EPHB1, CNTD1, PRL, E2F6, NHS, OPRD1, EN2, TBCB, SYNPO2, ADAMTS3, SMPD3, C12orf71, FAM170A, SLC35F3, TNFSF11, RBP1, PLPPR1, ERBB2, GLCE, TPD52L1, ANKRD7, TMED10, IBTK, NXPH2, PREX2, GK5, CES5A, SMC3, SPANXN4, DNAAF6, C6orf89, NSMCE2, SMOC2, MAPK4, NHSL2, SERPINE2, FZD8, KCTD8, TTC6, SHOX, PNOC, CCDC68, DDX47, FNIP2, TCP10L, MSRB2, ZNF609, SCG2, UGT2A3, CFAP92, LY75-CD302, APBB2, ZNF697, IVNS1ABP, ERRFI1, GPM6B, PCDH15, SLC2A14, CADPS, MMAA, SIPA1L2, LRRN3, CDH23, ABCA13, GABRG2, CYP26A1, TRAK1, MRPL15, ITPR2, KCTD16, MST1R, HSPA4, PFDN4, TUSC1, PMAIP1, IFT80, SERPINA7, ROR1, CLCN5, C1QTNF9, CLCN4, PRND, PHACTR4, LCA5, ALG2, SLC6A15, RIMBP2, MRPS6, MTIF3, SPRYD4, LRRTM4, TFAP2B, C8orf34, TPRG1L, KCNJ11, BZW1, SSH1, PRRC2B, HTR1E, TRIM36, SNCAIP, KCNN2, HTR2C, NSUN3, RBM26, GRK5, DSG1, TEKT4, MPHOSPH6, TFPI2, DNAJB12, SLC22A1, NCKAP1L, NYAP2, TPD52, F2RL1, CALCRL, TMEM132E, HSBP1, EFCAB12, ME3, PLCL2, A4GALT, MTA3, ACTL7B, SPATA16, NRG3, FLT3, EMSY, CSF1, SYNE2, STXBP6, MRPS28, SH3PXD2A, MEGF9, EPYC, TMEM17, ANK1, SPANXN3, RBBP6, DCLK2, ERG, PPP2R3A, ACTR3B, SDS, RIPPLY3, SDK1, RAB3GAP2, DTNBP1, GSG1L, ITGB6, AHCYL2, SYT13, CSRP2, IL3, WWP2, PPP2R2B, ZSCAN25, CTBP1, MRAP, ZNF860, SOWAHC, MECOM, CAPN9, RAPGEF2, SZRD1, GAPVD1, BEND3, AIF1L, PDE8B, NUMB, TMEM135, DUSP4, PHACTR2, CD164, TENM2, PRLHR, LRRTM3, PRLR, GRIA3, FAM9B, CHMP7, GPAM, RAPGEF6, HERC1, TBX3, SLC15A4, WIPF3, CCDC63, MTHFD1L, GLRX3, KCNC4, TNFRSF19, EXOC6B, NDUFAF5, PIAS2, CDH6, ATRN, KBTBD3, SMIM43, ATP12A, DLGAP1, MMUT, MICAL3, KCNJ10, CCSER1, GALNT17, DYNC1I2, ROBO2, EML1, MX1, FAM9C, TMTC2, CHRM2, PRDM2, PCDH8, SUPT20HL1, KLF4, NPY, PCDH10, GABRA6, ATP9A, ZNF436, ACSS1, TMEM38B, BSX, XYLT1, DCDC1, CDH1, GYPC, PGR, NEUROG1, SORL1, PCDH7, FRMD4B, LANCL2, DAB1, DEPDC1, ATP2C2, GCLM, SLC6A5, ASB5, SLITRK6, PCBP1, WSCD1, ZNF366, PIEZO2, CCDC192, TMEM225, STC1, TSN, MBNL3, SNAP91, AAMDC, ANKRD50, KLF12, GOLGA7, PSME3IP1, BMP7, DTX2, SOX3, ZNF618, AMELX, TNFSF8, PRMT2IP, TMEM64, NCOA2, SPRY1, PRKAR1B, STK17A, GDAP1, CCDC70, CD109, FAT4, SLC1A2, FGF14, NF1, PLAC8L1, C1orf159, PARP11, EPHA7, RAB32, SYT1, FAM47E-STBD1, BUB3, WSCD2, FOXB2, CDRT4, SLC7A11, RHBDL3, FOXP1, OPALIN, ATG16L1, CSTF2T, ICE1, FGF1, KLHL32, ARFGAP3, SLC2A10, IFRD1, SYTL3, CTNNA1, STK35, MKRN1, RAD18, TAB2, TMEM39B, KCTD10, TMOD1, PHYKPL, COG7, GABRG1, CLPB, INSC, TARS1, PAH, STOX2, BRINP3, PARK7, KCNJ3, XKR9, MATCAP2, TFAP4, CDS1, PTPRZ1, RAD51AP2, SEC11C, FMN2, GABRD, CIMIP2C, DAOA, CEP295, ZNF483, RCAN1, SMIM13, DOCK8, LZTS1, CAPN13, MSANTD1, GNA12, PRELID2, POMGNT2, ARL6IP5, COL5A3, INO80D, CDK15, ANO10, SHISA9, SPATA6L, SYT7, LIMCH1, COL22A1, EMX1, SMIM10L2A, ARSG, MNDA, MUSK, ADGRL2, CRYZL1, TUT7, TRIM24, DYNLRB2, DHRS3, MT1HL1, ABCA1, CTIF, ANO5, TG, NPTX2, BEND5, NEXMIF, NUDT7, LEP, SH2D6, HPS1, TNNI3K, SCNN1G, MACROD2, NPAS2, PABPC3, ST18, GLRA2, UNC13C, BBS9, ZNF281, CLPSL1, COL4A3, ZNRF4, GBE1, SWAP70, PEPD, FZD1, DAB2IP, PLPP3, CRX, MEX3C, SUMF1, PRNP, SPATA22, PRDM1, MTAP, PABIR1, PDSS1, CLVS2, FGD3, ARRDC5, PTPRG, PHF24, PRR16, FBXL14, LEPR, DYNC1H1, FZD7, ARFGEF1, MBP, HABP2, STARD13, ETDC, MAPKAP1, USP37, PKDCC, POM121L12, GALNT2, HS3ST2, EXOC5, KCNMA1, PXDN, CXCL12, UBE2U, SPMIP5, ZBED11, CCDC148, BTBD3, IFT38, RFX3, ARHGAP22, DGKH, GNPDA1, PSPC1, OR10D3, ARHGAP28, SEPTIN9, CUX2, COL4A6, IQUB, RNF187, SELL, CNTNAP5, PTPN14, GARRE1, MYCBP2, ATP2C1, ITGB5, BICRA, SMLR1, FEZF1, WDPCP, RAB2A, GOLM2, ASCC3, SLC17A8, ARL6IP6, SLC13A3, BCKDHB, ASXL2, MRPS30, CDC7, CLRN2, NFIB, CCDC125, MTUS2, SLC38A4, WDR36, EPHA3, CCDC97, C11orf87, HTR6, SPTBN1, MIS18BP1, MATN2, RNF181, LBP, LUZP1, GCNT1, CDK20, MPHOSPH8, JPH1, TAF4B, XIRP2, CACNA2D1, DISP1, TERF1, CAMTA1, SYT10, CABP7, RBFOX1, SPACA3, EXT1, VCAN, AFF2, GPD2, KCND2, CR1L, AR, EID2, CDH12, IL34, GBA3, DAPL1, AURKC, SEMA6D, INHBA, SLC38A3, MANEA, ADGRL4, ANGPT4, GHRH, TSHZ3, LHFPL2, FAM204A, CREB5, REPS1, EPS15L1, CSMD2, SORBS1, DDX3X, HSD17B4, MSN, NXT1, LHFPL6, RNF217, FSHR, SCML1, GRIK3, TEX101, ALDH2, IRX5, DMAC1, MAP3K7, FST, RXFP2, MYSM1, LRFN5, GAS2L3, CSF2RA, FOXN2, ARFIP1, GZMK, PLXNA2, FAM117B, FSD1L, CRHR2, JUP, RAB3C, PRKAR2B, PXDNL, CCNA1, FER, SOST, PLD1, TAFA5, LIPI, NHEJ1, NAGA, MARCKS, AQP9, ZBTB20, GPAT3, GRAP2, SSPN, DCTN6, B3GNT5, NRXN3, ABHD2, MOBP, THOC1, DCUN1D1, EDN3, CTNNB1, CDK6, FBRS, CCDC179, NIBAN1, LGALS8, CSNK1E, OSBPL11, PIRT, DRD3, ADGB, TRPS1, MAPRE3, CHD6, AFF3, B3GAT2, RHOG, ASAP1, DGKI, IQCK, MSI2, MYO1E, ASB1, PPP2R5A, ARL4A, LEPROT, KIF21A, KBTBD8, GNB1, C3orf38, TMEM87B, NRP1, FGD2

Column: elife-74263-supp7.xlsx-Accessibility_gain_padj_0_05-Nearest_Ensembl
Genes (1070): KCNH5, TARS1, COBL, CDC6, CHRM5, DENND1A, CES5A, GADL1, SMIM23, DUSP10, ZNF407, CSNK1E, AKAP9, FREM3, AUTS2, DIO2, MMP16, LRMDA, AKAP8L, TMEM170B, ANKRD66, PPM1B, FAT3, ZWINT, FOLH1, FSD1L, TMC1, A4GALT, GADD45A, MSI2, SLC38A3, FGF20, SMIM10L2A, KHDRBS2, AIG1, ZNF462, MED30, TNN, MID1, C9orf85, DCD, CFAP47, GNPDA2, SCIMP, OPRD1, GLRX3, TSHZ3, PPP2R2B, DOCK5, NEGR1, DDX3X, ITPR2, HTR6, OAT, MGARP, HSPA4, CCNA1, AQP9, AFF3, NMBR, MSR1, IMPG1, KLHL1, PRKCE, HNRNPDL, JPH1, USH2A, SMPD3, IL1R1, SLC6A5, UXS1, TMEM47, TMEM273, CFAP20DC, CKS2, KCNA4, GHRH, ARFGEF1, C1QL2, CCDC34, PMAIP1, TLE3, EPDR1, NEDD1, ZSCAN20, PTN, GYG2, TMPRSS5, MRPS30, PARP11, YTHDC2, PDSS1, SLC2A14, RNF152, ABTB2, GNA14, CSF3R, TTC1, SAMD5, SCN1A, C1QTNF7, TMC7, DEFA5, FRMD4A, MARCKS, FNDC3B, MAD1L1, LAMB1, GFOD1, PHACTR2, PANX1, ALDH2, CD109, ACO2, MTX2, COL18A1, MYO5C, GPD2, SLC39A11, APOO, GSG1, CELSR1, PLXNC1, TBCB, CRIM1, HSPB1, SNRPB, GOT2, CCDC148, GPR139, PPP1R16B, RAB3C, VSTM2L, PHLPP1, MAB21L2, SDK2, ADAMTS12, ADAMTS9, FAM135B, SMIM3, TBX3, CLEC3A, ZNF281, FAM133A, GLRA1, RHBDL3, HSBP1, GZMK, SCNN1B, CRYBA2, STON1-GTF2A1L, CXCL17, SEPHS1, JAK1, EPHA3, DHX32, ERBB2, PRDX4, PCDH8, IL1RAPL1, BAIAP2L2, LHFPL6, RNLS, KDM4B, DACH1, DESI2, RHPN2, CLVS2, PGCKA1, MT4, MBL2, MYO16, EPYC, PAWR, SGMS1, AKAP1, GLIPR2, DMXL1, KCNJ11, SLC8A3, PHLDA1, CCSER1, IRX5, GRID1, MYT1L, SSH1, LHFPL7, FAT1, HERC1, PIK3R5, ZNRF4, UGT1A6, HSPB3, AGO4, GCFC2, SMIM43, COL23A1, NRP2, PSME3IP1, GYPC, ZFC3H1, LEPR, USP7, CDC7, NUP214, RALY, ALPL, IL34, SLC6A15, TIMM44, PLD5, RIN3, IQCJ, MYH11, PRAG1, NF1, OLFM2, SGCG, CLPB, GAST, MTURN, DOCK10, LRIG3, TBC1D2B, RAMP1, FOXK1, SLC9A8, PPP2R5A, PLEKHA5, ZNF385B, FAM124A, MTHFD1L, ACOT13, HTR7, KLHDC7A, ANK3, MITF, TESPA1, ABHD10, BICRA, CLRN2, FIGNL2, EBF2, TMC5, SLC46A1, HYDIN, PAK4, CREB5, P3H2, NXT1, DNAH9, TRPS1, OPALIN, POT1, CYP1B1, ACER2, NID2, LONRF3, UNC80, WWOX, PTPN21, MAGED1, PAFAH2, MVB12B, MYO3B, DEGS1, MARCHF11, ST18, SPACA3, TLL2, RAB3GAP2, USP37, HOXB1, ZNF609, DNAAF6, GRTP1, SLC17A6, NUDT12, B3GAT2, CRYZL1, MAP1LC3A, EFCAB12, PLCXD3, DUSP4, TFAP2C, POFUT3, CUX2, UBE2E1, EDN3, BNIP2, G2E3, RXFP2, SYNJ2, NID1, VPREB1, WDR64, POMC, EIF4EBP1, HS3ST2, EDN1, DPP10, CNTD1, RIMBP2, UBIAD1, GLI3, ZDBF2, ASNS, GRAMD2B, GATB, MFHAS1, RRM2B, BZW1, VPS37B, SLIT2, MICAL2, PNMA8A, NIBAN1, GRIP1, B4GALNT2, ROR2, DLX6, PPEF2, ME3, ALPK3, GPR26, TPRG1L, TBC1D14, ZNF687, KLF4, PHTF1, KPNA1, CA6, DLG2, CNGA3, MDFIC2, DAAM1, NFKB2, CFAP92, ZBTB20, IZUMO3, GABRG1, ALDH8A1, ZNF717, SYT10, COL28A1, GRIK3, IQCK, ADNP, VWC2, ADCYAP1, SH3PXD2A, KCTD10, ETDC, CRYL1, FABP6, CCDC97, CACNA1S, LDLRAD2, OGFRL1, HHIP, ANO5, UBE3A, FERD3L, RPA4, KLHL29, DYNLRB2, CACNA2D3, SLC7A11, PABPC3, RAP1GAP2, SORCS1, NIPA2, NCOA5, VRK2, COL13A1, TC2N, MKRN1, LSR, PRND, OCA2, PRRC2C, CADM2, BTBD3, SYTL3, PHIP, GALNT17, DCLK2, FAM180A, ARHGEF38, DSG1, RNASET2, POM121L12, MICAL3, LMX1A, EDIL3, CACHD1, PIK3R3, PEPD, ANGPTL2, TERF1, OTOL1, SPATA16, SORD, CRHR2, ATP5F1E, CSMD2, FGFR2, MCHR2, LUZP2, AR, EFCAB11, PLPPR1, SALL1, SEMA3A, PALS2, RABGAP1, NTRK2, TAGLN3, APOBEC4, EPHB3, TIAM2, RAB11FIP3, PREX1, CTNND2, CDS2, TAS2R7, RAP1GAP, MRAP, EPHA1, EBF1, FAM174B, HK3, CDS1, CSMD1, LPCAT2, SESN3, LIX1, MOBP, SKIC8, ATP5PO, BCL2L14, FRMD6, EPHB1, STYXL2, CDK14, IDS, IMPG2, SEPTIN9, MTERF4, AGPAT3, EVX2, SLC29A3, DENND1B, MRPS6, TMEM72, USP25, TMED10, GPR37, CDH4, CAMTA1, CCN3, ARHGAP6, XPNPEP1, SLC13A3, TAFA2, RELN, SOX3, BFSP2, CPM, TMEM114, SUMF1, ARL6, KLHL4, NDUFAF5, USP28, FGD3, CTIF, AFF2, THADA, WSCD2, HAPLN1, DGKI, SNX24, CA4, AKR1C1, LARGE1, NRG3, EFR3B, MDFI, GLCCI1, TAFA5, COL22A1, MORC3, ESRRB, C1orf87, NMNAT2, LGSN, PARK7, SMAD2, DGKH, PKD1L1, ECE1, ETV6, WDR72, LIPI, DNMT3B, KCND2, ANP32D, AGPAT4, VCAN, RPH3A, DGKB, FBRS, NRG1, TMEM135, SH3KBP1, CCDC39, COL4A1, PRR5L, ARHGAP28, LRRC4C, P2RY1, UGT2B10, LRGUK, ARL4A, DNAH5, PMFBP1, TPP2, RTN4IP1, TANGO6, DLK1, CDH8, SLC8A1, MAP3K4, IFNA2, EFNA5, DHRS3, MIS18BP1, ARFGAP3, SLC24A2, HABP2, TMEM17, CSRP2, SPATA13, TMPRSS2, MYO18B, HMCN2, IL18R1, DTX2, PKDCC, DRD3, UNC93A, ARX, ARPP21, SMC3, TMEM200A, IFNAR2, TGM3, RPL38, SHISA6, LOC124906010, MAP3K7, SCNN1G, CDH20, FEZF1, HPS4, NANOS1, SPRYD4, NRIP1, TLE4, HIP1R, SERBP1, PCBP1, AKT1, MTUS2, PPP1R12B, MYO1E, SEMA6D, SYNPR, CNMD, OSBPL3, ZFPM2, NIBAN2, PSMB1, TSN, NOBOX, TAF4B, GREM2, CMC1, MED13L, TRPM3, LSAMP, ID1, NFIB, SDS, RNF181, BEND3, CDC42BPA, STEAP3, RGMB, ARID1B, ARHGEF28, UGT2A3, MSANTD1, MAPKAPK2, TECRL, THSD7B, ARHGEF18, MAPRE3, CBLN1, SLITRK6, RNF187, TTC6, TMEM132E, CSF2RA, LHX4, RFX4, RASSF10, DYNAP, PRMT2IP, LRRN3, JARID2, GRIN2B, ITIH5, SMIM12, GSX1, NEK10, GPAM, FSCB, MRPS28, PPP1R3A, GPATCH2L, MLN, FOXD1, MAF, LHFPL1, MBNL3, TTC34, ARHGAP22, TPH2, SLC38A11, PLEKHG1, ENTREP1, MCM8, CDK5RAP2, GRIN2A, PFDN4, ZNF521, ATP10B, ADRB2, TET2, C11orf87, SLC22A2, CNKSR2, MMUT, SLC1A7, UQCR10, INO80D, DAP, ATG16L1, BARX2, HHAT, CEP68, TMEM39B, TMEM64, MAGEB16, S1PR2, ARHGAP12, GPR31, ABCC1, EPHA7, COLEC10, SMYD2, SPANXN4, NHSL2, CFAP418, PRLR, TMEM220, SLITRK1, TMEM38B, ATP13A2, ATP2C1, APBA2, HUNK, RIPPLY3, THOC1, TRABD2B, CACNB4, CAPN13, PPBP, FOXP1, GRK5, SYNDIG1, CACNA2D1, CENPT, ARHGAP21, CDKAL1, FZD1, PRDM2, STARD9, TMEM181, CHAC2, MAP1B, TOX, GOLGA6L2, CHRNA1, SELL, ERRFI1, ARHGEF4, OSBPL6, CCDC125, RPS29, BCKDHB, NPTX2, PTPRS, MED15, TENM2, PABIR1, RBM26, STK32B, SFSWAP, MSN, SOX6, WSCD1, ICE1, UGGT2, DOCK8, RORA, INSC, IL22RA2, PARD3B, STC1, KBTBD3, ENOSF1, ALCAM, TMEM131L, GC, MLC1, CCDC184, TMX3, PTGR3, HTR2A, PDP1, LRFN5, ZNF423, SLC22A6, GLI2, INHBA, DPPA5, RHOG, RGMA, DPYSL2, FOXB2, GAPVD1, CAPN2, MATCAP2, C2orf92, RAB15, TTPA, FAM47E-STBD1, SCAND1, LBP, KLHL14, FOXN3, CACNA1E, SFMBT2, SWAP70, SYNE2, TMEM263, PDIA5, PHACTR1, FGF3, SEM1, PLXNA2, ACTR3B, PXDNL, ADAMTS18, ALKAL1, ERLN, RFX8, SMIM31, VWC2L, IFT38, HNRNPM, ABHD12, CYP2B6, DACT1, CALHM2, KATNIP, CLNK, RAB30, BANK1, EEF2KMT, MEGF9, LAYN, RSU1, DST, MCCC1, FAHD1, EZH1, TUT7, BMPER, CD200, SHISA9, SLFN11, DYNC1H1, ATP11C, FGF13, TBL1X, PPP2R2A, WNT7A, HNF1B, WDR27, ZNF483, GORAB, MOCOS, CCBE1, CYP26A1, IFT80, ENGASE, ZCCHC7, FAM107B, IL16, ACSL3, TRIP10, TFPI2, PHACTR3, SOX5, PPP1R14D, DCTN6, OGDH, ETNK2, TSPAN8, RAD23B, ITGA4, MPHOSPH6, TSLIG1, GRIP2, POU4F3, PTPRZ1, CRACR2A, ESR1, UGP2, CAPN9, AMOT, CDH18, SNAP91, SLC30A10, KIAA0513, GPR19, ACSS1, ARSG, CPXCR1, MEX3C, RIPOR3, NOS1, PTBP2, PCLO, SPANXN1, PLPP3, PTPN13, SPECC1, CCDC57, EML1, CABLES1, OR13G1, KCNK3, KCNJ10, EXOC7, ITPR3, GLYR1, CRX, ACTL7B, ADAM23, EMD, VWDE, NRAP, PGR, C5orf63, JUP, FZD8, ABCA4, HS6ST2, TPD52L1, C1orf94, FAM9C, FHDC1, SHANK2, AKNA, SVIL, PDE3A, PIP4K2A, ASPHD2, GOLM2, PHYKPL, L1TD1, NAV2, TFAP2B, STX18, TMEM171, KLF5, SH3RF1, KCNN2, MNDA, CPQ, GRIA3, HPS1, GRHL2, PPP2R1B, ADGRL2, CABP7, HADH, BLCAP, PSEN1, IQUB, SLC35F3, PCDH7, ERCC4, PRF1, BRINP1, CNTNAP5, LGALS8, PHF21A, LY75-CD302, RS1, RBBP6, DCC, C1QTNF3, SHOX, MST1R, UPRT, ADGRL4, UBE2G2, NCKAP1L, SERTM1, PREX2, TCP10L, EN2, PAPSS1, FRMD3, PDK1, ARL14EP, CDK6, CHRNA7, PCCA, CYB561D2, ZNF277, ASCC3, XYLT1, ADGRG2, MPZL1, BTG2, XKR9, OR10D3, NPAS3, TPD52, ADAMTS16, EXOC5, TNRC6B, BRINP3, MTA3, TMOD1, AGK, RPLP1, BORCS5, CTNNB1, FAM204A, OLIG3, CFAP69, TTC9B, TMCC1, SOCS2, PACRG, LZTS1, PRKD1, SMLR1, RASGEF1B, CASZ1, HPD, GINS1, PRRG1, ZNF697, NPHS2, CCM2L, SNX9, LGI2, SLC44A1, CD36, RTL3, KCNH2, ZBED11, TSKU, NCKAP5, COL15A1, NRIP2, FBXL14, VCX3A, GBA3, RBFOX1, NOSTRIN, ANGPT1, CSTF2T, IMMP2L, PRUNE2, NRXN3, FBXO48, MC4R, SLC17A8, C18orf54, SCG2, KIF21A, GPAT3, CSF1, GRIK5, CEP162, FLNB, CCNG1, FA2H, PAK3, APP, GRAP2, NPIPA7, RARB, NRXN1, ELAVL4, CCDC63, KCNE4, PSG3, MGAT5, KLF13, C6orf89, HINT1, ASAP2, TMEM252, NSUN3, KCTD16, COL21A1, MAPKAP1, MKI67, CDH11, PREP, NEUROG1, CIMIP2C, FHIT, ABCA1, DAOA, PRDM14, F2RL1, CLEC2L, XPA, GARRE1, CHST15, FGF1, PDZD4, FZD7, SPRY1, ATG4C, PRL, ARPC5L, ADAMTSL3, OLIG1, GABRG2, KRR1, CADPS, CCZ1B, RNF133, PRR20B, OPCML, COA7, ROR1
